Source: Rummagene, which extracts columns of genes from supplementary tables. Genes are given as human symbols even where the study used another organism, and not in the table's order.

Genes (52): USP24, USP51, USP46, USP6, USP17L2, USP43, USP16, USP20, USP28, USP12, USP11, USP54, USP9X, USP5, USP18, USP10, PAN2, USP31, USP15, USP26, USP35, USP34, USP44, USP29, USP53, USP33, USP30, USP21, USP32, USP13, USP7, USP4, USP25, USP8, USP27X, USP40, USP47, USP3, USP45, USP37, USP38, USP39, CYLD, USP1, USP50, USP19, USP14, USP2, USP36, USP49, USP48, USP22
Column: 12672_2025_Article_2573.nxml-Table_1-USP

Paper: PMC12075731
